Source: Rummagene, which extracts columns of genes from supplementary tables. Genes are given as human symbols even where the study used another organism, and not in the table's order.

Genes (24): THY1, CD1A, AIRE, ITLN2, CCL7, LAG3, MUC1, PIGR, PLAU, CEACAM6, IL17A, CCL26, NOD2, LILRA6, TNFSF11, IGF2R, C9, C7, CTSG, ICAM1, GP1BB, PPARG, ICAM5, MX1
Column: v1.xml-Table_2-Gene_ID

Genes (23): C7, PLAU, ICAM5, TNFSF11, GP1BB, MUC1, CD1A, ICAM1, IL17A, IGF2R, MX1, CEACAM6, NOD2, LAG3, PIGR, PPARG, C9, LILRA6, CCL26, THY1, AIRE, ITLN2, CCL7
Column: v1.xml-Table_5-Gene_ID

Paper: PMC6130838
